Paper: PMC12711021
Gene lists read by software from the paper's tables and supplementary files (Rummagene). Names were converted to human gene symbols, whatever the organism studied; row order is not kept.

Column: pone.0335949.s001.xls-Olink_Target_48_Cytokine_-_2024-Gene
Genes (44): CCL11, CCL13, CCL19, CCL2, CCL3, CCL4, CCL7, CCL8, CSF1, CSF2, CSF3, CXCL10, CXCL11, CXCL12, CXCL8, CXCL9, EGF, FLT3LG, HGF, IFNG, IL10, IL13, IL15, IL17A, IL17C, IL17F, IL18, IL1B, IL2, IL33, IL4, IL6, IL7, LTA, MMP1, MMP12, OLR1, OSM, TGFA, TNF, TNFSF10, TNFSF12, TSLP, VEGFA
